Gene lists read by software from the paper's tables and supplementary files (Rummagene). Names were converted to human gene symbols, whatever the organism studied; row order is not kept.

Genes (24): ABAT, AHSG, ALG2, ANXA2, APOA1, APOE, CAMK2D, CAMK2G, CRABP1, DNM1, DPP6, ENO1, GLUD1, GSTM1, H1-5, LDHA, PFKL, PRKACB, PTMA, SATB2, SET, SLC12A5, SLC1A3, SNCB
Column: 41598_2021_95630_MOESM7_ESM.xlsx-GO_mol_funct-Genes
Caption: Among the **4**  Supplementary Information 7

Genes (12): ALDH1A2, ATP1A2, DLX1, ENPP6, HOXB8, IL33, KANK1, KCNJ16, MBP, PTGDS, SP9, SPARCL1
Column: 41598_2021_95630_MOESM5_ESM.xlsx-GO_bio_proc-Genes
Caption: filtering, over 13,000 genes mapped to both parental genomes (14,417 aligned to B genome, 13,**2**)  Supplementary Information 5

Genes (7): ALDH1A2, ATP1A2, CNP, ENPP6, IL33, KCNJ16, SPARCL1
Column: 41598_2021_95630_MOESM5_ESM.xlsx-GO_mol_funct-Genes
Caption: filtering, over 13,000 genes mapped to both parental genomes (14,417 aligned to B genome, 13,**2**)  Supplementary Information 5

Paper: PMC8357970
